Paper: PMC5656670
Gene lists read by software from the paper's tables and supplementary files (Rummagene). Names were converted to human gene symbols, whatever the organism studied; row order is not kept.

Column: 41598_2017_14491_MOESM2_ESM.xls-supplementary_Table_4-Unnamed_2
Caption: Supplementary Table 1-4
Genes (18): NDUFS8 NDUFB8 MT-ND4 MT-ND2 NDUFA13 NDUFA11 ACTB MT-CO1 NDUFV1 MT-ND6 MT-ND1 GCG ATP5MG MT-ATP6 ATP5MC1 RPL32 COX7A2 NDUFA3
